Paper: PMC5474299
Source: Rummagene, which extracts columns of genes from supplementary tables. Genes are given as human symbols even where the study used another organism, and not in the table's order.

Column: 12981_2017_Article_158.nxml--Target_gene
Caption: Master Mix (Invitrogen, USA). The primers used in this study were listed in Table **1**  Nucleotide sequences of the primers used for real-time PCRIFN lambda 1IFN alpha R2IFN gamma R1IFN lambda R1STAT1STAT2STAT3STAT4STAT5ASTAT5BSTAT6IRF9OAS1MX1Beta actin
Genes (10): OAS1, STAT3, IRF9, STAT2, STAT5B, STAT5A, MX1, STAT1, STAT4, STAT6
